Paper: PMC9110217
Source: Rummagene, which extracts columns of genes from supplementary tables. Genes are given as human symbols even where the study used another organism, and not in the table's order.

Column: 500_2022_Article_7143.nxml--Criteria; 500_2022_Article_7143.nxml--Indicator
Caption: obtained by a traditional method, i.e., the AHP. As can be seen in Table **9**  Comparing the results of the BWM method with the AHP methodAHPC1C2C3C4C5C6CR
Genes (5): C2, C3, C4A, C5, C6
